Source: Rummagene, which extracts columns of genes from supplementary tables. Genes are given as human symbols even where the study used another organism, and not in the table's order.

Genes (13): ENO2 HK2 SLC2A1 PFKFB2 ENO1 LDHA ALDOA PGAM1 PFKFB3 PDK1 GAPDH PGK1 PKM
Column: 41419_2020_2520_MOESM5_ESM.docx-1-Table_S2_Primer_sequences_used_for_qRT-PCR
Caption: Supplementary Tables

Genes (14): TP53 VEGFA GAPDH PGAM1 ALDOA TFRC PKM PDP1 PFKFB3 HK2 EDN1 SLC2A1 PDK1 PFKFB2
Column: 41419_2020_2520_MOESM5_ESM.docx-2-Antibodies
Caption: Supplementary Tables

Paper: PMC7206073
